Paper: PMC8219981
Gene lists read by software from the paper's tables and supplementary files (Rummagene). Names were converted to human gene symbols, whatever the organism studied; row order is not kept.

Column: fimmu-12-666273.nxml--Gene
Caption: contains PSTPIP1, IL1RN, NOD2, NLRP12 and LPIN2 in addition to the basic panel ( **Table 1**)  Expanded panel content and covered region percentage in exons and intronsPyrinMevalonate kinaseTNF-R1NLRP3PSTPIP1IL1RaNOD2NLRP12Phosphatidate phosphatase LPIN2
Genes (8): TNFRSF1A, IL1RN, PSTPIP1, MEFV, NLRP12, MVK, NLRP3, LPIN2

Column: fimmu-12-666273.nxml--Protein
Genes (5): PSTPIP1, TNFRSF1A, NLRP12, NOD2, NLRP3
